Paper: PMC4083653
Source: Rummagene, which extracts columns of genes from supplementary tables. Genes are given as human symbols even where the study used another organism, and not in the table's order.

Column: v1.xml-Table_1-Gene
Genes (30): DRD1 SLC1A1 OPRM1 ADRA1B GABRA3 GRM3 AR GABRA2 HTR1A HTR4 AVPR1A DRD2 GABRA6 RGS1 CRHR1 GRIA3 HTR7 GABRG2 GRM4 ESR1 HTR2A ADRA1A NPY1R CRH CHRM5 GABRA4 SLC1A3 SLC1A2 TACR3 TAS2R38
